Source: Rummagene, which extracts columns of genes from supplementary tables. Genes are given as human symbols even where the study used another organism, and not in the table's order.

Genes (5): HP PI3 S100A12 S100A9 SLPI
Column: ALZ-22-e71759-s002.docx-0-Trait

Paper: PMC13500896
